Paper: PMC6367716 (part 15 of 23)
Gene lists read by software from the paper's tables and supplementary files (Rummagene). Names were converted to human gene symbols, whatever the organism studied; row order is not kept.

Column: NIHMS1516330-supplement-8.xlsx-SvT_-_follicular-Unnamed_0
Caption: anatomic sites, utilizing differential gene expression analysis (Figure 5; Experimental Procedures; Tables S5 and **S6**)
Genes (2154): AADACL2, AASDHPPT, ABCA5, ABCE1, ABCF1, ABHD17A, ABHD3, ABI1, ABLIM1, ABRACL, ACAA2, ACBD6, ACER3, ACO2, ACSL1, ACTB, ACTG1, ACTN1, ACTR10, ACTR1A, ACVR2A, ADAM15, ADAMTS1, ADAMTS4, ADGRL3, ADIPOR1, ADK, ADM, ADRB2, AEBP2, AFF4, AFTPH, AGR3, AGTRAP, AHCY, AHDC1, AHNAK, AIMP1, AIMP2, AK1, AK2, AKAP13, AKAP17A, AKIRIN1, AKIRIN2, ALDH1A1, ALDH2, ALDH3A1, ALDH3A2, ALDH7A1, ALDH9A1, ALKBH5, ALOX5, AMD1, AMOTL1, ANAPC11, ANAPC7, ANGPTL4, ANKHD1, ANKRD36, ANKRD36C, ANO1, ANP32E, ANXA1, ANXA11, ANXA3, ANXA5, ANXA6, ANXA8, ANXA8L1, AP2B1, AP2S1, AP3B1, APCDD1, APEX1, APIP, APMAP, APOC1, APOD, APOE, APPBP2, APPL1, AR, ARB2A, ARC, AREG, ARF6, ARFIP2, ARFRP1, ARGLU1, ARHGAP29, ARHGEF26, ARID1A, ARID4A, ARID5B, ARIH1, ARL13B, ARL16, ARL4C, ARL4D, ARL5B, ARL6IP1, ARL6IP6, ARLN, ARMCX3, ARMCX6, ARPC1A, ARPC2, ARPC3, ARPC4, ARPC5L, ARRDC3, ASCL2, ASPN, ASXL1, ATAD2B, ATAD5, ATF1, ATF3, ATF4, ATF6, ATG101, ATG2A, ATOSB, ATOX1, ATP1A1, ATP1B3, ATP2A2, ATP5F1B, ATP5F1C, ATP5F1D, ATP5F1E, ATP5IF1, ATP5MC1, ATP5MC2, ATP5MC3, ATP5ME, ATP5MF, ATP5MG, ATP5MJ, ATP5MK, ATP5PB, ATP5PD, ATP5PF, ATP5PO, ATP6AP2, ATP6V0A1, ATP6V0E1, ATP6V1C1, ATP6V1G1, ATRAID, ATXN7, ATXN7L3B, AURKAIP1, AUTS2, AVPI1, AZIN1, B2M, B3GNT2, BAG3, BAIAP2, BANF1, BASP1, BAX, BAZ1A, BAZ1B, BAZ2A, BBC3, BBLN, BCAM, BCAN, BCAP29, BCAP31, BCL10, BCL2, BCL2L11, BCL6, BCL7B, BCLAF1, BDH2, BDP1, BEX2, BEX3, BEX4, BHLHE40, BHLHE41, BIRC2, BIRC3, BLCAP, BLOC1S1, BLOC1S2, BLVRA, BMP2, BMP4, BMP7, BNIP3L, BOD1L1, BORCS6, BPHL, BRD2, BRI3, BTG1, BTG2, BTG3, BUD31, C14orf119, C19orf53, C1QTNF12, C1orf52, C21orf91, C4orf46, C5orf46, C6orf132, C9orf78, C9orf85, CA12, CA2, CAB39, CACUL1, CALCOCO1, CALD1, CALM1, CALML3, CAMK2G, CAND1, CAPN2, CAPN7, CAPNS2, CAPZA1, CAPZB, CARD16, CARD18, CARS1, CASP1, CASP3, CASP4, CAST, CASZ1, CAV2, CAVIN1, CBX1, CBX3, CBX4, CBX6, CCDC174, CCDC186, CCDC28A, CCDC3, CCDC50, CCDC6, CCL19, CCL27, CCM2, CCN1, CCN2, CCND3, CCNDBP1, CCNG2, CCNI, CCNL1, CCP110, CCSAP, CCT2, CCT5, CCT6A, CCT7, CCZ1, CD109, CD14, CD151, CD40, CD44, CD55, CD58, CD63, CD74, CD81, CD83, CDC20, CDC42, CDC42EP4, CDC42SE2, CDC6, CDCA3, CDCA8, CDK13, CDK19, CDK2, CDK2AP2, CDK4, CDKN1A, CDKN1B, CDKN1C, CDKN2AIP, CDKN2D, CDT1, CDV3, CEBPA, CEBPB, CEBPD, CEBPG, CEBPZ, CENPL, CEP290, CES2, CETN2, CFAP20, CFAP251, CFAP68, CFAP97, CFDP1, CFLAR, CHAF1A, CHCHD1, CHCHD2, CHD1, CHD7, CHD9, CHI3L1, CHI3L2, CHIC2, CHID1, CHL1, CHMP1A, CHMP1B, CHMP2A, CHMP4C, CHMP5, CHORDC1, CHP1, CHPT1, CHTF8, CIAO2B, CIART, CIDEA, CIRBP, CIRSR, CISD1, CITED2, CKMT1A, CKS2, CLCA2, CLDN4, CLDN7, CLEC2A, CLEC2B, CLIC3, CLIP1, CLIP4, CLN8, CLP1, CLSTN1, CLTA, CLTB, CLU, CMC2, CMTM3, CMTM6, CMTR2, CNBP, CNDP2, CNIH4, CNN3, CNPY2, CNPY3, COA1, COA3, COA4, COA6, COBL, COIL, COMMD3, COMMD6, COMMD7, COMMD9, COPS9, COPZ1, COQ10B, COQ7, COQ9, CORO1C, COTL1, COX14, COX17, COX20, COX4I1, COX5B, COX6A1, COX6B1, COX6C, COX7A2, COX7A2L, COX7B, COX7C, COX8A, COXFA4, COXFA4L2, CPEB2, CPNE3, CRABP1, CRABP2, CREBRF, CREG1, CRIP1, CRIPT, CRK, CRKL, CROT, CRY1, CRYAB, CSAD, CSDE1, CSNK1A1, CSNK1D, CSNK1E, CSRNP1, CSRP1, CST3, CST6, CSTA, CSTB, CTDNEP1, CTDSP1, CTNNAL1, CTSB, CTSC, CTSF, CTSK, CUTA, CWC15, CWC22, CXADR, CXCL14, CXCL2, CXXC1, CYB561, CYB5R1, CYBA, CYP1B1, CYP27A1, CYP4F12, CYSRT1, CYSTM1, CYTIP, CZIB, DAAM1, DAD1, DAPK2, DAPL1, DARS1, DAXX, DAZAP1, DBI, DBP, DCK, DCN, DCP1A, DCT, DCTN2, DCTN3, DCUN1D5, DDB1, DDIT4, DDRGK1, DDT, DDX17, DDX18, DDX21, DDX24, DDX27, DDX39A, DDX39B, DDX3Y, DDX46, DDX5, DDX50, DDX54, DECR1, DEDD2, DEFB1, DEGS2, DEK, DENND2B, DENND2C, DENR, DGAT2, DGCR2, DHRS4, DHRS7, DHX29, DHX36, DHX9, DICER1, DIO2, DIPK2A, DKK3, DLL1, DLX2, DLX3, DMAC1, DNAJA1, DNAJB1, DNAJB6, DNAJB9, DNAJC15, DNAJC19, DNAJC2, DNAJC4, DNAJC7, DNAJC9, DNPH1, DOK4, DONSON, DPH6, DPM3, DPY30, DPYSL2, DRG1, DSC1, DSC2, DSE, DSP, DSTN, DUOX1, DUOXA1, DUSP1, DUSP10, DUSP14, DUSP2, DUSP23, DUSP5, DUSP6, DVL2, DYNC1I2, DYNC1LI2, DYNLL2, DYNLRB1, DYNLT1, DYNLT3, DYRK4, EBNA1BP2, EBP, ECH1, ECSIT, EDF1, EDN1, EEA1, EEF1A1, EEF1AKMT2, EEF1D, EEF2, EEF2K, EEIG1, EFEMP1, EFNA1, EFNA3, EFNB1, EGLN2, EGLN3, EGR2, EGR3, EHD1, EHD4, EID1, EIF1, EIF1AY, EIF1B, EIF2B3, EIF2S2, EIF3B, EIF3D, EIF3E, EIF3J, EIF3K, EIF3L, EIF4A2, EIF4B, EIF4EBP1, EIF4G2, EIF5B, EIF6, ELF1, ELL, ELOB, ELOVL1, ELOVL4, EMC3, EMC6, EMC7, EMP1, EMP2, EMP3, ENDOD1, ENO1, ENOSF1, ENSA, ENY2, EPB41L2, EPHA2, EPHB3, EPHX1, EPOP, EPPK1, ERAP2, ERCC1, ERF, ERGIC2, ERICH1, ERRFI1, ESCO1, ESD, ETFA, ETFB, ETS2, ETV3, ETV5, EVA1C, EXOSC1, EXPH5, EZR, F2RL1, F3, FABP5, FADD, FAF2, FAM107B, FAM114A1, FAM162A, FAM174A, FAM204A, FAM25A, FAM89A, FAM89B, FAU, FBL, FBXL3, FBXO25, FBXO27, FBXO32, FBXO9, FBXW5, FDPS, FEM1A, FEZ2, FGFR1OP2, FGFR2, FGFR3, FH, FHL1, FIBP, FILIP1L, FIS1, FJX1, FKBP14, FKBP1A, FKBP2, FKBP3, FKBP5, FKBP9, FKBPL, FMN1, FNBP1L, FNTA, FOS, FOSB, FOXO3, FRAT2, FSAF1, FSCN1, FST, FTH1, FTL, FUS, FXYD3, FXYD6, GADD45A, GADD45B, GADD45GIP1, GALNT11, GALT, GAPDH, GAR1, GAS6, GATA3, GATAD2A, GATM, GBP1, GBP2, GCC2, GCLM, GEM, GFOD1, GGNBP2, GIGYF2, GJA1, GJB1, GJB2, GJB5, GJB6, GLRX2, GLRX3, GLRX5, GLUD1, GLUL, GMDS, GMNN, GNAI1, GNAI2, GNAL, GOLGA5, GPATCH4, GPC1, GPR87, GPSM2, GPT2, GRB7, GRHL3, GRPEL1, GSKIP, GSN, GSTA3, GSTA4, GSTM3, GSTO1, GSTP1, GTF2B, GTF2H5, GTF3A, GTF3C6, GTPBP6, GYG1, GYPC, H1-0, H1-10, H1-3, H1-4, H2AX, H2AZ1, H2AZ2, H2BC11, H2BC21, H3-3A, H3-3B, HABP4, HACD3, HACL2, HADHB, HAPSTR1, HAT1, HBEGF, HBP1, HCAR2, HCAR3, HDAC2, HDAC5, HDDC2, HDGF, HDIP1, HEBP2, HECA, HECTD1, HERPUD1, HES1, HES4, HEXIM1, HGSNAT, HIC2, HIF1A, HIKESHI, HILPDA, HINT1, HIPK2, HLA-B, HLA-C, HLA-DQB1, HLA-E, HLA-F, HMGA1, HMGB1, HMGB2, HMGCS2, HMGN1, HMGN2, HMGN5, HMGXB3, HMOX2, HNMT, HNRNPA0, HNRNPA1, HNRNPA3, HNRNPDL, HNRNPF, HNRNPH1, HNRNPR, HNRNPUL1, HOOK2, HOXA5, HOXA7, HOXA9, HOXC10, HOXC13, HOXC9, HPCAL1, HPF1, HRAS, HSBP1, HSBP1L1, HSD17B11, HSD17B2, HSD17B4, HSDL2, HSF2, HSP90AA1, HSP90AB1, HSP90B1, HSPA1A, HSPA2, HSPA4L, HSPA5, HSPA6, HSPA8, HSPB1, HSPB8, HSPD1, HSPE1, ID1, ID2, ID3, ID4, IER2, IER3, IER5, IFFO2, IFI16, IFI27L2, IFITM1, IFNAR1, IFNGR1, IFRD1, IFT20, IFT22, IFT25, IGFBP4, IGFBP5, IGFL2, IGSF8, IK, IL11RA, IL18, IL1RN, IL20, IL2RG, IL34, ILF2, IMPDH2, ING1, ING2, INKA1, INO80C, INSIG1, INSR, INTS13, INTS6, IP6K2, IPMK, IQGAP1, IRF1, IRF2BPL, IRS2, IRX2, IRX3, ISG20, ISOC1, ISOC2, ITGB3BP, ITM2A, ITM2B, ITM2C, ITPRID2, ITPRIP, IVNS1ABP, JADE1, JAG1, JAGN1, JARID2, JMJD6, JPT1, JUN, JUNB, KANK1, KAT5, KCMF1, KCNK1, KCTD1, KDM2A, KDM6B, KDSR, KHDC4, KIAA1217, KIF1C, KIF20B, KIF2A, KIFAP3, KIZ, KLC3, KLF10, KLF11, KLF13, KLF3, KLF4, KLF5, KLF6, KLF9, KLHDC8B, KLHL21, KLHL24, KLK7, KLK8, KMT5A, KNOP1, KPLCE, KPNA1, KPNA2, KREMEN2, KRIT1, KRT10, KRT15, KRT16, KRT17, KRT18, KRT2, KRT23, KRT31, KRT5, KRT6A, KRT6B, KRT6C, KRT77, KRTCAP2, KRTDAP, KTN1, LACTB, LAMA3, LAMB3, LAMB4, LAMP2, LAMTOR1, LAMTOR2, LAMTOR5, LAP3, LARGE2, LARP7, LARS1, LASP1, LBH, LDAF1, LDHA, LEPROT, LGALS1, LGALS3, LGALS7B, LGALSL, LGI3, LGMN, LGR4, LHX2, LIMA1, LMAN1, LMCD1, LMO1, LMO4, LONRF1, LRATD2, LRIF1, LRIG3, LRPAP1, LRRC58, LRRC8A, LRRN4CL, LSM2, LSM3, LSM5, LSP1, LSR, LSS, LTB4R, LTB4R2, LTBP4, LTN1, LTV1, LUC7L3, LUZP1, LY6D, LY6E, LYNX1, LYPD3, LYPLAL1, LYRM2, LZIC, MAB21L4, MACROH2A1, MAFF, MAFG, MAL2, MALL, MANBAL, MAOA, MAP1LC3B, MAP2K2, MAP2K7, MAP3K13, MAP3K8, MAP7D1, MAPK1IP1L, MAPKAPK2, MAPRE1, MARCKSL1, MARK2, MAST4, MASTL, MAX, MAZ, MBD4, MBIP, MCL1, MCM7, MCRIP1, MCRS1, MCTS1, MDH1, MDK, MED10, MED11, MED26, MED30, MED6, MEF2A, MEGF9, MEPCE, MESD, METTL23, METTL26, METTL5, METTL8, MFAP1, MFGE8, MFSD2A, MGST1, MGST3, MIB2, MICOS10, MICOS13, MID1IP1, MIDEAS, MIDN, MIMS2, MINDY2, MITD1, MKKS, MKNK2, MKRN1, MLANA, MLF1, MLF2, MLLT10, MLXIP, MMP17, MMP24OS, MMP28, MMP7, MNAT1, MPDU1, MPHOSPH10, MPZL1, MPZL2, MRFAP1, MRM2, MRPL13, MRPL14, MRPL15, MRPL19, MRPL20, MRPL21, MRPL24, MRPL27, MRPL28, MRPL3, MRPL33, MRPL35, MRPL36, MRPL40, MRPL41, MRPL47, MRPL51, MRPL52, MRPL54, MRPL57, MRPS10, MRPS11, MRPS14, MRPS16, MRPS18A, MRPS18B, MRPS18C, MRPS21, MRPS22, MRPS34, MRPS5, MRPS6, MSH6, MSL3, MT-ATP6, MT-CO1, MT-CO2, MT-CO3, MT-CYB, MT-ND3, MT1E, MT1G, MT1M, MT1X, MT2A, MTCH2, MTERF4, MTLN, MTPN, MTRES1, MTUS1, MXI1, MXRA5, MYADM, MYC, MYCL, MYL12A, MYL12B, MYL6, MYL9, MYLIP, MYLK, MYO9A, MZT1, N4BP2L2, NACA, NAF1, NAGK, NAP1L1, NAP1L4, NAPG, NAPRT, NARS1, NBEAL1, NCBP2, NCCRP1, NDFIP2, NDRG1, NDUFA1, NDUFA10, NDUFA11, NDUFA12, NDUFA13, NDUFA2, NDUFA3, NDUFA6, NDUFA9, NDUFAB1, NDUFAF2, NDUFAF3, NDUFAF8, NDUFB1, NDUFB10, NDUFB11, NDUFB2, NDUFB3, NDUFB4, NDUFB5, NDUFB6, NDUFB7, NDUFB8, NDUFB9, NDUFC1, NDUFC2, NDUFS1, NDUFS2, NDUFS4, NDUFS5, NDUFS6, NDUFV1, NDUFV2, NDUFV3, NECTIN2, NEDD8, NEDD9, NEK2, NELFE, NEMF, NEU1, NFAT5, NFE2L2, NFIX, NFKBIA, NFKBID, NFKBIE, NFKBIZ, NFX1, NGDN, NHSL3, NIFK, NINJ1, NIT2, NKTR, NME1, NME3, NNAT, NOB1, NOC2L, NOC3L, NOL3, NOL8, NOLC1, NOP10, NOP2, NOP53, NOP58, NQO1, NR1D1, NR4A1, NR4A2, NR4A3, NRARP, NRG1, NSG1, NSL1, NSMCE1, NSRP1, NSUN2, NSUN6, NT5C, NTAN1, NUAK1, NUAK2, NUCB2, NUCKS1, NUCLEOLIN, NUDC, NUDT14, NUDT2, NUDT4, NUDT5, NUFIP2, NUP160, NUP37, NUPR1, NUSAP1, NUTF2, NXF1, NXT1, OCIAD1, ODC1, OFD1, OGFR, OLFM1, OLFM2, ORC4, ORC6, ORMDL2, OSER1, OSGEP, OST4, OTUD1, OVOL1, OXA1L, OXLD1, P3H2, PA2G4, PABPC1, PABPN1, PAK1IP1, PAK2, PAK6, PALLD, PALMD, PAQR4, PARK7, PBDC1, PCBP2, PCF11, PCMTD1, PCMTD2, PDCD11, PDCD5, PDCD6IP, PDCD7, PDE4C, PDE4DIP, PDGFC, PDHA1, PDHB, PDIA6, PDK4, PDLIM1, PDLIM4, PDLIM5, PDPK1, PDXK, PDZK1IP1, PEF1, PELI1, PER1, PER2, PERP, PET100, PFDN1, PFDN5, PFN1, PGAM1, PGF, PGK1, PHACTR2, PHF11, PHF13, PHF14, PHF23, PHF6, PHGDH, PHLDA1, PHLDA3, PHYHIP, PIAS1, PIK3C2G, PIK3IP1, PIK3R1, PIM1, PIM2, PIN4, PIP5K1A, PIR, PITPNB, PKIB, PLA2G12A, PLAUR, PLD1, PLD3, PLEK2, PLEKHB2, PLEKHF1, PLEKHF2, PLEKHH3, PLEKHJ1, PLK2, PLK3, PLLP, PLOD3, PLP1, PLP2, PLPP1, PLPP2, PLRG1, PLS3, PLTP, PMAIP1, PMEL, PMEPA1, PML, PMPCA, PNISR, PNPLA2, PNPLA4, PNPLA8, PNRC1, POLR2I, POLR2J, POLR2J3, POLR2L, POMP, PON2, POP4, POP7, POSTN, POU2F2, POU2F3, POU3F1, PPA2, PPCS, PPDPF, PPFIA3, PPIA, PPIC, PPID, PPIE, PPIF, PPIH, PPIL3, PPM1D, PPP1CA, PPP1R10, PPP1R13L, PPP1R14B, PPP1R14C, PPP1R15A, PPP1R15B, PPP1R16A, PPP1R18, PPP1R1C, PPP1R2, PPP1R8, PPP2CA, PPTC7, PQBP1, PRADC1, PRC1, PRCC, PRDX2, PRDX4, PRELID3B, PRELP, PRKAR2A, PRKD2, PRKDC, PRMT2, PRNP, PRPF40A, PRR14, PRR7, PRRC2C, PRRG4, PRSS3, PSMA1, PSMA4, PSMA5, PSMA7, PSMB1, PSMB2, PSMB3, PSMB6, PSMB7, PSMB9, PSMC1, PSMC5, PSMD1, PSMD13, PSMD6, PSMD7, PSMD8, PSME1, PSME2, PSMG1, PSMG2, PSMG4, PTGER4, PTGR1, PTGS1, PTMS, PTN, PTOV1, PTP4A1, PTP4A2, PTPRE, PTPRF, PTPRZ1, PTRHD1, PUM3, PUS7L, PWP1, PXMP2, PYGB, QDPR, QPCT, RAB11B, RAB11FIP1, RAB13, RAB21, RAB30, RAB3D, RAB7B, RABAC1, RAC3, RACK1, RAD50, RAD9A, RAI14, RALA, RALB, RALGDS, RAMAC, RAN, RANBP2, RAP2B, RAPGEFL1, RARRES2, RARS1, RASGEF1B, RBBP6, RBIS, RBM14, RBM28, RBM3, RBM33, RBM39, RBM4, RBM5, RBMS1, RBMX, RBMX2, RBP1, RBX1, RCHY1, RDH11, RDX, REEP5, REL, RERE, REST, RETREG1, RETREG2, REXO2, REXO4, RFK, RGCC, RGS14, RGS16, RGS2, RHOBTB3, RIF1, RIOK1, RIOX2, RIPK2, RIPK4, RLF, RNASEK, RND3, RNF11, RNF138, RNF139, RNF187, RNF20, RNF24, RNF39, RNF7, RNH1, RNMT, RNPS1, RO60, ROBO1, ROMO1, RORA, RPA3, RPAP2, RPF2, RPL10, RPL10A, RPL12, RPL13, RPL14, RPL15, RPL18, RPL18A, RPL19, RPL22, RPL22L1, RPL23, RPL23A, RPL24, RPL26, RPL27, RPL27A, RPL28, RPL29, RPL3, RPL30, RPL31, RPL34, RPL35, RPL35A, RPL36, RPL36A, RPL37, RPL37A, RPL38, RPL39, RPL4, RPL41, RPL7, RPL7A, RPL7L1, RPL8, RPLP0, RPLP1, RPLP2, RPN1, RPN2, RPS11, RPS12, RPS13, RPS14, RPS15A, RPS17, RPS18, RPS19, RPS2, RPS20, RPS21, RPS23, RPS24, RPS25, RPS26, RPS27, RPS27L, RPS28, RPS29, RPS3, RPS3A, RPS4X, RPS4Y1, RPS5, RPS6, RPS6KA5, RPS6KB1, RPS8, RPS9, RRAD, RRAGA, RRAGD, RSL1D1, RSRP1, RTF1, RTF2, RTKN, RTN4, RTRAF, RUFY3, RUNX1, RWDD4, RYBP, S100A1, S100A10, S100A11, S100A13, S100A16, S100A2, S100A6, S100A7, S100A8, S100A9, S1PR5, SAA1, SACK1B, SACK1H, SAMD8, SAMD9L, SAP18, SAR1B, SAT1, SBDS, SBSN, SCAF4, SCAMP4, SCAND1, SCCPDH, SCEL, SCFD1, SCML1, SDAD1, SDE2, SDHC, SDR16C5, SEC11A, SEC13, SEC61B, SEC61G, SEC62, SELENOK, SELENOM, SELENOP, SELENOW, SEMA4A, SEPTIN7, SERF2, SERGEF, SERPINA12, SERPINB2, SERPINB7, SERPINF1, SERPINH1, SERTAD1, SERTAD2, SERTAD3, SESN3, SF3A2, SF3B4, SF3B6, SFN, SFPQ, SFSWAP, SFT2D1, SGK1, SGMS2, SGO2, SH3BGRL, SH3BGRL3, SH3D19, SH3GLB1, SH3GLB2, SH3PXD2A, SH3YL1, SHTN1, SIAH2, SINHCAF, SIRAL2, SIRT1, SIRT7, SKI, SKIC8, SKIL, SKP1, SLC16A10, SLC18A2, SLC1A5, SLC20A1, SLC25A11, SLC25A25, SLC25A3, SLC25A33, SLC25A5, SLC25A6, SLC30A1, SLC31A2, SLC38A2, SLC3A2, SLC40A1, SLC45A2, SLC66A3, SLC6A17, SLC6A9, SLC71A1, SLC7A5, SLCO3A1, SLCO4A1, SLIRP, SLPI, SLTM, SLURP1, SMAD1, SMARCAD1, SMARCC1, SMARCD1, SMC3, SMCO4, SMIM26, SMIM30, SMIM7, SMUG1, SNAI1, SNAI2, SNCA, SNF8, SNRNP35, SNRNP70, SNRPD3, SNRPE, SNRPF, SNRPG, SNTB2, SNX21, SNX6, SOCS3, SOD1, SON, SOSTDC1, SOWAHC, SOX15, SOX4, SOX7, SOX9, SPAG9, SPATC1L, SPCS2, SPEN, SPINK5, SPINT2, SPRED1, SPRR1B, SPRY1, SPRYD7, SPSB1, SPTBN2, SPTY2D1, SRA1, SRD5A1, SRD5A3, SREK1, SREK1IP1, SRI, SRM, SRP14, SRP72, SRPK2, SRPRB, SRRM1, SRRT, SRSF10, SRSF11, SRSF2, SRSF4, SRSF7, SRSF8, SSB, SSBP1, SSNA1, SSR3, STAG2, STAMBP, STAP2, STARD5, STAT3, STING1, STK17A, STMN1, STMP1, STOML2, STX11, STX3, STX8, STXBP6, SUB1, SUCLG1, SUDS3, SUGT1, SULF2, SULT2B1, SUMO2, SUN1, SUPT16H, SURF1, SURF2, SUZ12, SVIL, SYNCRIP, SYNE2, SYT8, TAF1B, TAF4B, TAF9, TALDO1, TAP1, TAPBP, TATDN1, TAX1BP3, TBC1D16, TBCA, TBCB, TBCC, TBPL1, TBX3, TCEAL3, TCEAL4, TCEAL8, TCEAL9, TCF12, TCF25, TCF7L2, TCHP, TCOF1, TCP1, TECRL, TENT4B, TENT5A, TENT5B, TENT5C, TERF2IP, TFAM, TFAP2A, TFAP2C, TFCP2L1, TFDP1, TFDP2, TGFB1, TGFBI, TGIF1, TGS1, THAP2, THBD, THEM5, THOC6, THOC7, THRA, THRAP3, THSD4, THUMPD1, THUMPD2, TIA1, TIMM10, TIMM13, TIMM44, TIMM8B, TIMP1, TINAGL1, TIPARP, TIPRL, TJP1, TLE1, TLE3, TLE4, TM2D1, TM2D3, TM4SF1, TM7SF3, TMA16, TMA7, TMBIM1, TMED5, TMED9, TMEM107, TMEM126A, TMEM138, TMEM141, TMEM147, TMEM167B, TMEM18, TMEM204, TMEM205, TMEM208, TMEM230, TMEM237, TMEM243, TMEM254, TMEM256, TMEM258, TMEM45A, TMEM59, TMEM87A, TMEM9, TMEM97, TMSB10, TMX2, TNC, TNFAIP3, TNFRSF18, TNFRSF19, TNFRSF1A, TNFRSF21, TNFSF10, TNNI2, TNNT3, TNPO3, TNS4, TOB1, TOB2, TOMM40, TOMM5, TOMM7, TOPORS, TOR1AIP1, TOX4, TP53AIP1, TP63, TPD52L1, TPD52L2, TPI1, TPM1, TPM2, TPM3, TPM4, TPPP3, TPT1, TRA2B, TRAF7, TRAPPC1, TRAPPC4, TRAPPC6A, TRIB1, TRIM26, TRIM28, TRIM47, TRIP10, TRMT13, TRPM4, TRPS1, TSC22D1, TSC22D2, TSC22D3, TSC22D4, TSLIG1, TSLIG2, TSPAN14, TSPAN4, TSPYL2, TSR2, TSTD1, TTC1, TTC14, TTC3, TTC32, TTC9C, TTF1, TUBA1B, TUBB, TUBB2A, TUBB2B, TUBGCP2, TUFT1, TULP3, TUSC1, TXN, TXNDC17, TXNDC9, TXNIP, TXNL1, TXNRD1, TYRP1, U2AF1, U2SURP, UAP1, UBA52, UBALD2, UBAP1, UBB, UBC, UBE2G1, UBE2J2, UBE2K, UBE2L3, UBE2L6, UBE2N, UBE2Q2, UBE2S, UBL3, UBL5, UBR4, UBXN1, UBXN4, UCHL3, UFSP2, UGCG, UMPS, UPP1, UQCC2, UQCC3, UQCC5, UQCR10, UQCR11, UQCRB, UQCRC1, UQCRFS1, UQCRH, UQCRQ, USE1, USF2, USO1, USP38, UVRAG, VAMP2, VAMP5, VCF2, VDAC1, VDAC3, VIM, VIRMA, VNN1, VPS28, VPS29, VPS35, VPS36, VPS37B, VPS4B, VSIR, VSNL1, WASF2, WDR26, WDR36, WDR45B, WDR70, WEE1, WFDC2, WHR1, WIPF2, WNT16, WNT2B, WNT3, WNT7B, WSB1, WWTR1, XPA, XPO1, XRCC5, XRCC6, XRN2, YBEY, YBX3, YIF1A, YPEL3, YPEL5, YTHDC2, YWHAB, YWHAE, YWHAG, YWHAH, YWHAQ, YY1, ZBED2, ZBED6, ZBTB10, ZBTB11, ZBTB16, ZBTB38, ZBTB43, ZBTB7A, ZBTB7B, ZC2HC1A, ZC3H12A, ZC3H13, ZC3H15, ZC3H8, ZCCHC9, ZCRB1, ZFAND5, ZFHX3, ZFP36, ZFP36L1, ZFP36L2, ZKSCAN1, ZMAT2, ZMAT3, ZNF106, ZNF217, ZNF22, ZNF24, ZNF281, ZNF292, ZNF296, ZNF331, ZNF33A, ZNF37A, ZNF385A, ZNF394, ZNF428, ZNF518A, ZNF57, ZNF574, ZNF580, ZNF581, ZNF622, ZNF703, ZNF706, ZNF800, ZNF823, ZNF90, ZNF91, ZNG1A, ZNG1E, ZNHIT1, ZNHIT6, ZNRD2, ZRANB2, ZSWIM7

Column: NIHMS1516330-supplement-8.xlsx-SvT_-_channel-Unnamed_0
Caption: anatomic sites, utilizing differential gene expression analysis (Figure 5; Experimental Procedures; Tables S5 and **S6**)
Genes (1440): ABCF1, ABHD3, ABL2, ACAD9, ACAT1, ACOT13, ACTB, ACTG1, ACTR1B, ACYP1, ADAMTS1, ADAMTS4, ADGRG1, ADH5, ADISSP, ADM, ADPRS, ADRB2, AGGF1, AHCY, AHDC1, AIG1, AKIRIN2, AKR1C1, AKR1C3, AKR7A2, ALDH1A1, ALDH2, ALDH3A1, ALDH3A2, ALDH3B2, ALDH7A1, ALDH9A1, ALKBH5, ALKBH7, AMD1, AMOTL1, ANGPTL4, ANKRD10, ANKRD22, ANO1, ANP32A, ANXA1, ANXA2, ANXA8, AP2S1, APCDD1, APEX1, APOC1, APOE, APP, APRT, AQP3, ARF1, ARF3, ARF6, ARHGAP10, ARHGDIB, ARHGEF10, ARHGEF37, ARID5B, ARL4C, ARL4D, ARL5B, ARL6IP1, ARL6IP6, ARMCX6, ARPC1A, ARPC3, ARPC4, ARPC5, ARPC5L, ATF3, ATF6, ATF7IP2, ATG2A, ATOX1, ATP1A1, ATP1B1, ATP5F1A, ATP5F1B, ATP5F1C, ATP5F1D, ATP5F1E, ATP5IF1, ATP5MC1, ATP5MC3, ATP5ME, ATP5MF, ATP5MG, ATP5MJ, ATP5MK, ATP5PB, ATP5PD, ATP5PF, ATP5PO, ATP6V0B, ATP6V0E1, ATP6V1F, AVPI1, B2M, BAG1, BAG3, BAIAP2, BAMBI, BAP1, BAZ1B, BBC3, BCAM, BCL2L11, BCL3, BCL6, BCLAF1, BDKRB1, BDP1, BHLHE40, BHLHE41, BIRC2, BIRC3, BMP2, BTF3, BTF3L4, BTG2, BTG3, BYSL, BZW2, C12orf57, C12orf75, C19orf33, C1QBP, C1QTNF12, C4orf46, C5orf15, C6orf132, C9orf85, CACYBP, CALM1, CALM2, CALML3, CALML5, CALU, CAPN2, CAPNS2, CAPZA2, CARD18, CASP14, CASP3, CAST, CAV1, CAV2, CAVIN1, CAVIN3, CBR1, CBR3, CBX4, CBX5, CBX6, CCDC25, CCDC3, CCDC82, CCM2, CCN1, CCN2, CCNG2, CCNI, CCNL1, CCT3, CCT4, CCT5, CCT6A, CCT7, CCZ1, CD151, CD164, CD36, CD55, CD63, CD74, CD83, CD9, CD99, CDA, CDC40, CDC42EP4, CDC42SE2, CDH13, CDK12, CDK4, CDKN1B, CDKN2B, CDKN2D, CEBPA, CEBPB, CEBPD, CEBPZ, CERS6, CERT1, CETN3, CFAP410, CFAP68, CFAP97, CHD2, CHD4, CHD7, CHID1, CHLSN, CHMP1A, CHMP1B, CHMP2A, CHORDC1, CHPT1, CHST12, CHURC1, CIART, CIB1, CIDEA, CINP, CIRBP, CISD3, CITED2, CKB, CKMT1A, CLCA2, CLCA4, CLCN3, CLIP1, CLK3, CLN8, CLSTN1, CLTB, CLTC, CMC2, COA1, COA6, COL17A1, COL18A1, COL6A2, COL7A1, COMMD6, COMTD1, COPS9, COPZ2, COQ10B, COQ9, COX14, COX17, COX4I1, COX5A, COX5B, COX6B1, COX6C, COX7A2, COX7A2L, COX7B, COX7C, COX8A, COXFA4, COXFA4L2, CPNE1, CPNE3, CRABP2, CRCP, CREB5, CRIP1, CRIP2, CRK, CRY1, CRYAB, CSDE1, CSNK1A1, CSNK1E, CSRNP1, CST6, CSTA, CSTB, CTDSP1, CTNNAL1, CTR9, CTSC, CTSD, CWC15, CWH43, CXCL14, CXCL2, CXCL3, CXXC1, CYCS, CYSRT1, CYSTM1, DAZAP1, DBI, DCK, DCN, DCTN3, DCXR, DDIT4, DDRGK1, DDT, DDX18, DDX21, DDX24, DDX27, DDX46, DDX5, DDX50, DECR1, DEFB1, DENND2B, DENND2C, DERA, DGAT2, DHCR24, DHCR7, DHRS4, DHRS4L2, DICER1, DLL1, DLX2, DLX3, DMAC2, DMKN, DNAJB1, DNAJB9, DNAJC2, DNAJC7, DONSON, DPM3, DRAP1, DSC1, DSG1, DSG3, DSP, DST, DUOXA1, DUSP1, DUSP10, DUSP14, DUSP2, DUSP5, DYNC1I2, DYNC1LI2, DYNLL1, DYNLT1, EBP, EBPL, ECRG4, ECT2, EDF1, EDN2, EEA1, EEF1B2, EEF1D, EEF2, EFEMP1, EFNA1, EFNA3, EFNB1, EI24, EIF1, EIF1AX, EIF2S3, EIF3A, EIF3E, EIF3I, EIF3J, EIF3K, EIF3L, EIF4A2, EIF4G2, EIF5A, EIF5B, ELF3, ELL, ELOB, ELOVL4, EMC9, EMP1, EMP2, ENDOD1, ENOPH1, ENSA, EPHA2, EPHB6, EPHX1, EPHX2, EPHX3, EPRS1, ERF, ERGIC2, ERH, ERP29, ERRFI1, ETFDH, ETHE1, ETS2, EVA1C, EWSR1, EXOC3, EXOSC3, EXOSC4, EXOSC5, EXPH5, EZR, FABP5, FAM107B, FAM110C, FAM162A, FAM174A, FAM89A, FARP1, FAU, FBLN1, FBXO25, FBXO48, FDXR, FGF7, FGFBP1, FGFBP2, FGFR1OP2, FGFR3, FHL1, FHL2, FIS1, FJX1, FKBP5, FKBP9, FLG, FMN1, FNIP2, FNTA, FOS, FOSB, FOSL1, FOSL2, FOXP1, FRAT2, FRMD4A, FRYL, FSCN1, FST, FTH1, FTL, G6PD, GABARAPL2, GADD45A, GADD45B, GALK1, GALNT1, GAS1, GAS6, GATA3, GATAD2A, GATM, GBP6, GCSH, GDPD2, GEM, GFOD1, GFUS, GGCT, GJA1, GJB2, GLCE, GLOD4, GLTP, GLUL, GM2A, GMNN, GMPR, GNA13, GNAS, GNB1, GOT1, GPR137B, GPR87, GPRC5A, GPRC5C, GPSM2, GPX2, GSN, GSPT1, GSTA4, GSTM3, GSTO1, GSTP1, GTF2B, GTF2H3, GTF3A, GTF3C6, H1-0, H1-10, H1-2, H2AC25, H2AC6, H2AZ1, H2AZ2, H2BC15, H2BC5, H3-3A, H3-3B, H4C3, HACD3, HAPSTR1, HBEGF, HCAR2, HCAR3, HDLBP, HEBP2, HECTD1, HERC2, HERPUD1, HES2, HEXIM1, HGSNAT, HIF1A, HIGD2A, HIKESHI, HILPDA, HLA-B, HLA-C, HLA-DQB1, HMCES, HMGB2, HMGN1, HNRNPA0, HNRNPAB, HNRNPC, HNRNPDL, HOPX, HOXA9, HOXC13, HOXC9, HSD17B12, HSF2, HSP90AA1, HSP90AB1, HSPA1A, HSPA1B, HSPA2, HSPA5, HSPA6, HSPA8, HSPD1, HSPE1, HSPH1, HTRA1, ICAM3, ID2, ID4, IDH2, IER2, IER3, IER5, IFFO2, IFI27, IFI27L2, IFI30, IFNAR1, IGFL2, IGFL3, IK, IL18, IL20, ILF2, ILKAP, IMMT, IMPDH2, ING1, ING2, INHBA, INKA1, INSIG1, INTS10, INTS6, IP6K2, IPMK, IRF1, IRF2, IRF2BPL, IRS2, IRX2, IRX3, IRX4, ISOC2, ITGB1, ITGB4, ITGB8, ITM2A, ITM2B, ITPRIP, ITPRIPL2, IVL, JAG2, JKAMP, JTB, JUN, JUNB, KANSL1, KCNK7, KCTD5, KDM5B, KDM6B, KIN, KLC3, KLF10, KLF11, KLF13, KLF4, KLF5, KLF6, KLF9, KLHDC8B, KLK1, KLK5, KLK7, KNOP1, KPLCE, KRR1, KRT1, KRT10, KRT14, KRT15, KRT16, KRT17, KRT18, KRT5, KRT77, KRT79, KRTCAP2, KRTDAP, KTN1, LACTB, LAD1, LAGE3, LAMA3, LAMA5, LAMB3, LAMP1, LAMP2, LAMTOR2, LAMTOR5, LAPTM4A, LARS1, LBH, LDHB, LFNG, LGALS3, LGALS7B, LMCD1, LMNA, LMO1, LMO4, LONRF1, LRATD1, LRATD2, LRIF1, LRPAP1, LRRC8A, LRRCC1, LSM2, LSM3, LSP1, LSR, LTBP3, LTBP4, LUC7L2, LY6D, LY6K, LYPLA1, LYRM1, MACF1, MACROD1, MAFF, MAFG, MAP1LC3B, MAP2K3, MAP3K8, MAP7D1, MARCKS, MATN2, MBNL2, MBP, MCL1, MCTS1, MDH1, MED15, MED26, MEF2A, MET, MFGE8, MFSD2A, MGP, MGST1, MGST2, MIB2, MICA, MICOS10, MICOS13, MID1IP1, MIDEAS, MIMS2, MKKS, MLF1, MMP14, MMP7, MORF4L2, MPC2, MPHOSPH8, MRFAP1, MRM2, MRPL1, MRPL12, MRPL14, MRPL15, MRPL19, MRPL2, MRPL21, MRPL27, MRPL34, MRPL36, MRPL4, MRPL41, MRPL43, MRPL47, MRPL52, MRPL54, MRPS15, MRPS16, MRPS18B, MRPS21, MRPS22, MRPS23, MRPS25, MRPS26, MRPS33, MRPS34, MRPS5, MRPS9, MSH6, MSRB1, MT-ATP6, MT-CO1, MT-CO3, MT-CYB, MT-ND2, MT-ND3, MT-ND5, MT1E, MT1M, MT1X, MT2A, MTDH, MTLN, MTPN, MTRES1, MTURN, MTUS1, MUCL1, MXD3, MXRA5, MYADM, MYC, MYCBP2, MYL12A, MYL6, MYLIP, MZT2A, NAA10, NAA38, NAB1, NACA, NACA2, NAGK, NAP1L1, NAP1L4, NAXE, NBR1, NCK1, NCOR1, NCOR2, NDN, NDUFA1, NDUFA10, NDUFA2, NDUFA3, NDUFA6, NDUFA8, NDUFAB1, NDUFB1, NDUFB10, NDUFB11, NDUFB2, NDUFB3, NDUFB4, NDUFB5, NDUFB6, NDUFB7, NDUFC1, NDUFC2, NDUFS1, NDUFS2, NDUFS5, NDUFS6, NDUFV2, NDUFV3, NECTIN2, NEDD4L, NEDD9, NELFCD, NFATC3, NFIB, NFKBIA, NFKBIE, NFKBIZ, NHP2, NHSL3, NIBAN2, NIFK, NINJ1, NME1, NMRK1, NMU, NOB1, NOC3L, NOL3, NOL8, NOP10, NOP16, NOP53, NOP56, NOP58, NOTCH3, NQO1, NQO2, NR1D1, NR3C1, NRP2, NSA2, NSFL1C, NSG1, NSMCE4A, NSUN6, NUCKS1, NUCLEOLIN, NUDT22, NUDT4, NUDT8, NUMA1, NUTF2, NXF1, OAZ1, OAZ2, OCIAD2, OLA1, OSER1, OST4, OVOL1, OXLD1, P3H2, P4HA2, P4HB, PA2G4, PABPC1, PABPN1, PAK1IP1, PALMD, PAMR1, PAXBP1, PBDC1, PBX1, PCNP, PCYT1A, PDCD11, PDCD2, PDCD4, PDCD5, PDHA1, PDIA4, PDK4, PDLIM1, PDLIM2, PDLIM4, PDZK1IP1, PEBP1, PEF1, PELI1, PER1, PER2, PER3, PERP, PFDN5, PFN1, PGAM1, PGF, PHF13, PHF14, PHF6, PHGDH, PHLDA1, PHLDA2, PIAS1, PIK3C2A, PIM1, PIM2, PIM3, PINX1, PIR, PITPNB, PKM, PLAAT4, PLAC9, PLAUR, PLEC, PLEKHF2, PLIN2, PLK2, PLK3, PLPBP, PLPP1, PLPP2, PLTP, PMAIP1, PMEPA1, PMPCB, PMVK, PNKP, PNRC1, POLR1G, POLR2G, POLR2I, POLR2L, POMP, POP4, POSTN, PPCS, PPDPF, PPIA, PPID, PPIH, PPM1B, PPM1D, PPP1CA, PPP1CC, PPP1R13L, PPP1R14C, PPP1R15A, PPP1R16A, PPP1R7, PPP2R2A, PPP4C, PPT1, PPTC7, PRADC1, PRCP, PRDX1, PRDX2, PRDX3, PRDX5, PRKAR2A, PRKX, PRNP, PRPF40A, PRPS2, PRR7, PRRG2, PSAP, PSMA7, PSMB4, PSMB6, PSMC5, PSMD2, PSMD7, PSMD8, PSMG3, PTGES3, PTGS1, PTMS, PTP4A1, PTP4A2, PTPN14, PTPN6, PTPRF, PTPRZ1, PTRHD1, PUM3, PURA, PYCARD, PYDC1, PYGB, QTRT1, RAB14, RAB18, RAB25, RAB2A, RAB32, RAB5IF, RAB9A, RABAC1, RAD21, RAD50, RALGPS2, RAN, RANGAP1, RARS1, RBBP6, RBFA, RBM14, RBM28, RBM3, RBM39, RBMS1, RBP1, RBX1, RDH12, RDH14, REEP5, REL, RER1, RERG, RETREG1, REXO2, RFC1, RGCC, RGS14, RGS2, RHOB, RHOBTB3, RHOV, RIOK1, RIPK4, RND3, RNF135, RNF138, RNF149, RNF187, RNF20, RNF8, RNH1, RNMT, RNPS1, ROCK2, RPL13A, RPL15, RPL19, RPL21, RPL22, RPL22L1, RPL23, RPL23A, RPL24, RPL26, RPL27, RPL27A, RPL28, RPL29, RPL3, RPL30, RPL31, RPL32, RPL34, RPL35, RPL35A, RPL36, RPL36A, RPL36AL, RPL37, RPL37A, RPL38, RPL39, RPL4, RPL41, RPL5, RPL6, RPL7, RPL7A, RPL7L1, RPL9, RPLP2, RPS10, RPS11, RPS12, RPS15, RPS15A, RPS16, RPS17, RPS19BP1, RPS2, RPS20, RPS21, RPS23, RPS24, RPS25, RPS26, RPS27, RPS27A, RPS28, RPS29, RPS3A, RPS4X, RPS4Y1, RPS6KB2, RPS7, RPS8, RPS9, RPSA, RRAD, RRP7A, RRS1, RSRP1, RTF1, RTKN, RTN4, RTRAF, RUFY1, RUNX1, RUVBL1, S100A1, S100A10, S100A11, S100A16, S100A2, S100A4, S100A7, S100A8, S100A9, S1PR5, SACK1A, SAP18, SAR1B, SAT1, SAV1, SBSN, SCAMP1, SCAND1, SCD, SCEL, SCPEP1, SDC1, SDC2, SDC4, SDCBP, SDCBP2, SEC62, SELENOM, SELENOP, SEMA3C, SEMA4A, SEPTIN7, SEPTIN9, SERF2, SERP1, SERPINA12, SERPINB2, SERPINB5, SERPINB7, SERPINF1, SERTAD1, SERTAD3, SESN3, SF1, SF3B5, SGK1, SH3D19, SH3YL1, SHMT1, SIAH1, SIAH2, SINHCAF, SLC1A5, SLC20A1, SLC25A1, SLC25A11, SLC25A25, SLC25A3, SLC25A33, SLC25A39, SLC25A5, SLC29A1, SLC38A1, SLC66A3, SLC71A1, SLIRP, SLPI, SLX9, SMAD3, SMARCC1, SMIM7, SMURF2, SNAI2, SNRNP70, SNRPD1, SNRPD3, SNRPE, SNRPF, SNRPG, SNX21, SOCS3, SOD2, SORBS3, SOSTDC1, SOX9, SP3, SPARC, SPARCL1, SPEN, SPINK5, SPINT1, SPRR1B, SPSB1, SRA1, SRD5A1, SREBF1, SREK1, SREK1IP1, SRFBP1, SRP72, SRPRB, SRPX, SRRM1, SRSF10, SRSF3, SRSF4, SRSF5, SRSF7, SSBP1, SSR2, SSR4, STAP2, STAT3, STK17A, STMN1, STMP1, STOM, STUB1, STX11, SUB1, SUCLG1, SUDS3, SUGT1, SUN2, SURF1, SWAP70, SYAP1, SYNCRIP, SYNE2, SYT8, TACC1, TACSTD2, TAF1D, TAF4B, TALDO1, TAP1, TAPBP, TATDN1, TBX3, TCEAL4, TCF25, TCF7L2, TCHP, TCN1, TENT5A, TENT5B, TERF2IP, TFAP2C, TFCP2L1, TGIF1, THEM5, THOC6, THOC7, THRAP3, THSD4, TIMM10, TIMM13, TIMM44, TIMM8B, TIMM9, TIMP3, TINAGL1, TIPARP, TJP1, TKT, TLE1, TLE3, TLE4, TM4SF1, TMA7, TMED2, TMED3, TMEM123, TMEM126A, TMEM134, TMEM141, TMEM147, TMEM154, TMEM160, TMEM165, TMEM167A, TMEM183A, TMEM219, TMEM223, TMEM256, TMEM258, TMEM259, TMEM263, TMEM40, TMEM41A, TMEM45A, TMEM87A, TMSB4X, TMX4, TNC, TNFAIP3, TNFRSF12A, TNFRSF18, TNFSF10, TNNI2, TNS4, TOB1, TOB2, TOMM7, TOP1, TP53, TPGS1, TPM2, TPPP3, TPRG1, TPT1, TRA2A, TRA2B, TRAPPC1, TRIB1, TRIP10, TRMT10C, TRMT6, TRPM4, TRUB2, TSC22D1, TSC22D2, TSC22D3, TSFM, TSHZ2, TSLIG3A, TSPAN13, TSPO, TSTD1, TTC3, TTC32, TTC38, TTC9C, TUBA1B, TUBA4A, TUBB, TUBB2A, TUBGCP2, TUT7, TXLNA, TXNIP, TXNL4A, TYMP, UAP1, UBA52, UBAC1, UBAP1, UBB, UBE2D2, UBE2E3, UBL3, UBL5, UBTF, UCHL3, UGCG, UGDH, UGP2, UQCC2, UQCR10, UQCR11, UQCRB, UQCRC2, UQCRFS1, UQCRH, UQCRQ, USO1, VAMP5, VAMP8, VAV3, VCPKMT, VDAC1, VDAC3, VEGFA, VIM, VMP1, VPS28, VPS35, VPS36, VPS37B, VSNL1, WASF2, WBP2, WDR12, WDR3, WDR74, WEE1, WNT10A, WNT16, WNT2B, WNT7B, WSB1, XRCC5, XRN2, YBX1, YME1L1, YPEL3, YWHAB, YWHAE, YWHAH, ZBTB16, ZBTB38, ZC3H12A, ZC3H13, ZC3H15, ZC3H8, ZCRB1, ZDHHC12, ZDHHC4, ZFAND5, ZFP36, ZFP36L1, ZFP36L2, ZKSCAN1, ZMAT2, ZMYM5, ZNF106, ZNF273, ZNF503, ZNF593, ZNF703, ZNF770, ZNG1A, ZNHIT1, ZNRD2
